Paper: PMC9239586
Gene lists read by software from the paper's tables and supplementary files (Rummagene). Names were converted to human gene symbols, whatever the organism studied; row order is not kept.

Column: medi-101-e29802.nxml--Unnamed_1
Caption: We analyzed the relationship between tumor infiltration immunocytes and Nuf**2**  Correlation analysis between Nuf2 and biomarker genes of immune cells in gastric cancerCD8ACD8BCD3DCD3ECD2CD19CD79ACD86CD115CCL2CD68IL10iNOSIRF5COX2CD163VSIG4MS4A4ACD66bCD11bCCR7KIR2DL1KIR2DL3KIR2DL4KIR3DL1KIR3DL2KIR3DL3KIR2DS4HLA-DPB1HLA-DQB1HLA-DRAHLA-DPA1BDCA-1BDCA-4CD11cT-betSTAT4STAT1IFN-gTNF-aGATA3STAT6STAT5AIL13BCL6IL21STAT3IL17AFOXP3CCR8STAT5BTGFbPD-1CTLA4LAG3TIM-3GZMBTOXTIGIT
Genes (49): BCL6, CCL2, CCR7, CCR8, CD163, CD19, CD2, CD3D, CD3E, CD68, CD79A, CD86, CD8A, CD8B, CEACAM8, CSF1R, CTLA4, FOXP3, GATA3, GZMB, HLA-DPA1, HLA-DPB1, HLA-DQB1, HLA-DRA, IL10, IL13, IL17A, IL21, IRF5, KIR2DL1, KIR2DL3, KIR2DL4, KIR2DS4, KIR3DL1, KIR3DL2, KIR3DL3, LAG3, MS4A4A, MT-CO2, STAT1, STAT3, STAT4, STAT5A, STAT5B, STAT6, TBX21, TIGIT, TOX, VSIG4
